Paper: PMC2828516
Gene lists read by software from the paper's tables and supplementary files (Rummagene). Names were converted to human gene symbols, whatever the organism studied; row order is not kept.

Column: v1.xml-Table_3-Unnamed_0
Genes (5): BCL2L1, CCND3, E2F1, HRAS, KDR
